Paper: PMC12746546
Gene lists read by software from the paper's tables and supplementary files (Rummagene). Names were converted to human gene symbols, whatever the organism studied; row order is not kept.

Column: Supplementary_Data2.pdf-4-Gene
Genes (40): ACSF2, ACSL4, ALOX12B, ALOX5, ALOXE3, ATG3, ATG4D, ATG7, CARS1, CDKN2A, CS, CYBB, DPP4, DUOX2, EGFR, FLT3, G6PD, GLS2, GOT1, HRAS, KEAP1, MAP1LC3A, NCOA4, NOX1, NOX3, NOX4, NOX5, PGD, PHKG2, PIK3CA, RPL8, SAT1, SCP2, SLC1A5, SNX4, TF, TFR2, TFRC, TP53, WIPI1

Column: Supplementary_Data2.pdf-5-PEBP1
Genes (38): ACVR1B, AGPAT3, ANO6, AQP8, ATF3, ATF4, ATM, BRPF1, CHP1, CYB5R1, CYP4F8, DNAJB6, EGLN2, ELAVL1, FADS1, GPAT4, HIF1A, HILPDA, HMGB1, IFNG, IL1B, IL6, LPIN1, MAPK8, MAPK9, MIOX, MLLT1, MTDH, MYB, NR1D1, NR1D2, PANX1, PRKAA2, SIRT1, SOCS1, TGFBR1, TTPA, YY1AP1

Column: Supplementary_Data2.pdf-6-GRIA3
Genes (36): ACADSB, AEBP2, AMN, CDCA3, CGAS, DCAF7, FAR1, FOXO4, GSK3B, HDDC3, IFNA1, KLF2, LCE2C, LGMN, LYRM1, MAP3K11, MAP3K14, MDM2, MDM4, MFN2, MICU1, MYCN, PEX2, PHF21A, PPARG, PRKCA, QSOX1, SLC11A2, SLC39A14, SMG9, STING1, TGFB1, TIMM9, TOR2A, TSC1, YTHDC2

Column: Supplementary_Data2.pdf-7-DDR2
Genes (37): ACSL1, AKR1C1, AKR1C2, AKR1C3, CFL1, CIRBP, CISD1, COX4I2, CPEB1, DPEP1, EGR1, FADS2, FANCD2, GJA1, GPX4, HELLS, HSF1, HSPA5, IDO1, KDM6B, LIFR, METTL14, MT1G, MUC1, NDRG1, NFE2L2, NQO1, PIEZO1, PTPN6, SLC3A2, SLC7A11, SQSTM1, STAT3, TIMP1, TRIM26, USP11, YAP1

Column: Supplementary_Data2.pdf-8-MTOR
Genes (39): ABHD12, AIFM2, ALDH3A2, BCAT2, BMAL1, BRD2, BRD3, BRD4, CAV1, CBS, CD44, CISD2, CP, DAZAP1, DECR1, ENPP2, FH, FXN, GCH1, GDF15, ISCU, NCOA3, NEDD4L, NF2, NR5A2, NT5DC2, OTUB1, P4HB, PIR, PLA2G6, RPTOR, RRM2, SLC16A1, SREBF1, SREBF2, STK11, SUV39H1, TFAP2A, TMBIM4

Column: Supplementary_Data2.pdf-9-PPP1R13L
Genes (37): AR, CHMP1A, CREB5, ECH1, ETV4, FABP4, IDH2, KDM3B, KDM4A, KIF20A, MPC1, NEDD4, NOS2, NUPR1, PARP1, PARP10, PARP12, PARP14, PARP15, PARP16, PARP2, PARP3, PARP4, PARP6, PARP8, PDSS2, PPARA, RBMS1, SENP1, SIRT6, SOX2, TFAM, TMSB4X, TMSB4Y, TXN, USP35, VDR

Column: Supplementary_Data2.pdf-10-EZH2
Genes (38): ABCC5, ADAMTS13, ARRDC3, ASNS, BNIP3, CDC25A, CEBPG, CISD3, DHODH, EIF2S1, FURIN, GPX2, HAMP, HERPUD1, KLHDC3, KLHL24, MAP3K5, MT3, NCF2, PCK2, PPARD, PRR5, PSAT1, PTPN18, RGS4, RICTOR, SELENOS, SLC2A1, SLC7A5, SRXN1, TERT, TRIB2, TRIB3, TSC22D3, TUBE1, TXNIP, VLDLR, XBP1
